Paper: PMC5777811
Gene lists read by software from the paper's tables and supplementary files (Rummagene). Names were converted to human gene symbols, whatever the organism studied; row order is not kept.

Column: oncotarget-08-115754.nxml--Targets
Caption: (A) Different miRNAs and their target genes listed in Tables 1-**3**  MiRNAs involved in other pathways responsible for resistance of NSCLC cells to CDDPTGFßR2PTENRKIPPAK1PDCD4n. d.METKRASTGFßR2, CDKN1A, RAD21P21WAF1ERCC1APAF-1PLK1ATM, H2AX, p53PEBP4DicerPEBP4, MYCNABCA1DNMT1ABCC1ATP7AFANCA
Genes (16): MET, PEBP1, APAF1, KRAS, ABCA1, PLK1, PEBP4, ABCC1, PTEN, ERCC1, ATP7A, PDCD4, DICER1, PAK1, FANCA, DNMT1
